Source: Rummagene, which extracts columns of genes from supplementary tables. Genes are given as human symbols even where the study used another organism, and not in the table's order.

Genes (155): PDCD6IP, YWHAE, HSPA9, LARS1, HSPA4L, LMAN1, NNT, XPOT, RPL18, GNAS, RPL27, USP5, RPLP0, HSPA5, STT3A, TK1, SLC1A5, CAP1, RPS23, PRPF19, THY1, CNDP2, ZMPSTE24, TMX2, TECR, RPL6, MLEC, NUCLEOLIN, BGN, CKAP4, TMED5, ALDH18A1, LGALS3BP, EMC2, SFXN1, RPL35, RPLP2, MATR3, HSPA4, LMNB1, NDUFS2, FADS2, MARS1, RPN2, PIGT, GSTZ1, GOLIM4, RUVBL2, PSMC1, TMED4, EXOC4, SLIRP, LAMP2, MAPK1, CCT8, CCT2, COPA, EMC8, HSPA8, LBR, ARL1, OPA1, ATP5F1A, ELOVL1, EEF1G, RACK1, RPL7, PSMD3, UGDH, FARP1, HSD17B4, S100A6, RPL26, STT3B, IDI1, NOMO1, RPL7A, NAT10, CANX, TMCO1, BAG2, RPS29, RPL12, TBL1X, DEGS1, PPA1, RHOG, RPS19, IQGAP1, HP1BP3, COPB2, AKT1S1, DIS3, DDX41, PTGS2, GPHN, ARPC1B, HSPH1, CBR3, ZCCHC17, CYB5A, HNRNPU, DDX21, BCAT1, RPL18A, PSMC2, RPL21, RPS15, GNL3, FMR1, EMC1, RPL34, RPL32, PSMA1, EEF1D, COPE, PSMD13, CNBP, MAGT1, PSMD6, NPM1, VAPA, HSPA2, DPY19L1, SLC12A4, STX7, PRMT1, ATP13A1, PGRMC1, CAVIN1, TMED10, EMC7, C1orf35, PKM, CIP2A, ZC3HAV1L, DDOST, CCT7, RPN1, RPL8, SPCS3, NDUFAF7, TMTC3, HSP90B1, PSMD1, LANCL3, SPCS2, TMED7, MCM4, ATP2B1, FAR1, RPS25, PSMC6, IARS1, RPS13
Column: NIHMS2182577-supplement-Supplementary_Table_1-6.xlsx-Supplementary_Table_2-Table_2_Differentially_abundant_proteins_upon_IP-MS_of_TerminaTOR_vs_mCherry; 41589_2026_2188_MOESM2_ESM.xlsx-Supplementary_Table_2-Table_2_Differentially_abundant_proteins_upon_IP-MS_of_TerminaTOR_vs_mCherry

Genes (363): CAPN2, FAF1, RBM14, COG5, PYCR3, NARS1, SKP1, GSTO1, VARS1, UMPS, UBA2, UBA1, NDRG1, CYB5R3, IDH3A, FAM114A2, EHD4, S100A4, NSDHL, YWHAB, MCM3, ATP6V1H, NUBP2, DYNC1H1, SNX3, FDPS, TEX10, ACTR3, TNPO1, CAND1, TKT, ARHGEF2, RBM3, PSMA7, AP2M1, BAG6, HSPA4, GNB2, PSAT1, CYP51A1, HUWE1, PSMD7, PSMA6, NUP160, NDRG3, HSP90B1, SPTBN1, ATP1A1, GLS, TES, VCP, VPS35, SNX2, ARF6, MDH1, ALDH1L2, SEC23A, P4HB, EIF3F, ATP5F1B, HNRNPA2B1, MTHFD1, HERC4, FUS, MAP2K4, ASL, YWHAG, COMMD3, PGRMC1, EHD2, ACAT1, TPT1, PDIA4, EEF1G, TBC1D9B, PGK1, SNRPE, DDX6, AKT1S1, NEK7, DDX39B, ERGIC1, RANGAP1, NEK9, DYNC1LI1, CORO1B, ATXN10, UBE2L3, PARVA, S100A6, NIBAN2, COPG1, ANXA4, PRDX6, UAP1L1, PLEC, TLN1, RAB10, SMC3, VAPA, SYNE2, ARMC6, PRUNE1, ACTR1A, HSP90AB1, SEC22B, TNS2, ATP5F1C, UBA5, HSP90AA1, CLIC1, PSME3, ANXA5, CDC42, SCFD1, HMOX1, CNOT1, CYB5A, PLS3, GBF1, EWSR1, EIF1, CNOT9, NUP133, MSN, PPP2R1A, TRAP1, ARF4, UBR4, EPS8, UBE2N, NUP93, MT-CO2, SND1, VPS26A, NUP107, STAT6, PDCD6IP, PLA2G4A, HSD17B10, PSMA1, ESD, DNAJC13, PMVK, AP2A2, ARCN1, RAB22A, SERPINH1, INF2, PRKAA1, ATIC, TUBA4A, OSTF1, KPNA3, VCL, TBC1D15, DDX17, EEF1D, TNS1, RAB8A, FABP5, ACAA2, PSMC5, EIF6, RAB5C, NUDT5, CRABP1, MATR3, SLC25A3, VAT1, DYNLRB1, AP2A1, RAB18, MAP1B, ARPC3, FERMT2, PTP4A2, THY1, PICALM, SPTAN1, ARHGEF1, PRDX2, CSE1L, XPO5, ILK, EHD1, XPO1, RIN1, RAB5B, AP3S1, MYD88, EXOC8, RHOA, ARHGDIB, NUP54, CLASP1, MVK, PELP1, RAB5A, UBE2Z, DCTN1, GDI2, PDXDC1, OXCT1, AP1B1, HNRNPK, FAM114A1, IDH3B, YWHAE, CUL5, ARL1, CANX, RACK1, ACTR2, PPIA, MDH2, G3BP1, SRSF6, ARPC4, EIF3I, MAP2K1, RAB34, TMED2, NFKB2, SEC24D, SEC31A, VDAC1, SUCLA2, STIP1, TNS3, AP2B1, MAN2A1, FIS1, COG2, YWHAZ, PAK2, IDH3G, OXSR1, DLD, LRRC59, DNM2, EDC4, EIF3L, ECHDC1, RNH1, USO1, AHNAK, RSU1, SEC13, NAMPT, LRRC40, SET, ARHGDIA, EIF2S1, ZW10, EIF4E, GCN1, PSMD13, GGA1, PSMD2, SNX1, PSMC6, ATP6V1B2, AIP, ASAH1, MAP3K20, VPS4B, NONO, YKT6, NUP205, MROH1, RAB21, CCT3, CLTA, PGAM1, MAP2K2, YWHAH, UBE2M, SEPTIN2, ELP3, MYOF, KPNA6, PCNA, RCC1, AHSA1, ALDH18A1, KPNA4, CNDP2, S100A11, ARL8A, LYPLAL1, RPTOR, PHGDH, GGA2, TMED10, GET4, YWHAQ, PAICS, CLTC, KHDRBS1, GNG12, PSMC2, EIF4A1, IPO13, HDLBP, SNRPD1, RAB3GAP1, MSTO1, RAB2A, PSMD11, RPN2, SNX12, PARK7, CAV1, DNM1L, PTBP1, PTGIS, PCYT1A, API5, HGS, PDIA3, LMAN2, ARHGAP1, UFM1, CALR, RAB31, PSMD5, GCLM, PEBP1, CAND2, PSMB1, DDX5, PCBP2, LGALS3, NUP98, CDK5, DNM1, HSPE1, TNPO3, SLC25A5, XPOT, RBP1, COG4, LTN1, RER1, CALU, SNX4, PTPN23, KANK2, TRIO, CIP2A, RTN4, HSD17B12, COX6B1, IPO4, COPB1, GLG1, SAR1A, COPZ1, ARF5, RAB11FIP5, UBL4A, GAK
Column: NIHMS2182577-supplement-Supplementary_Table_1-6.xlsx-Supplementary_Table_3-Table_3_Differentially_abundant_proteins_upon_IP-MS_of_Nuc-TerminaTOR_vs_H2A-mCherry; 41589_2026_2188_MOESM2_ESM.xlsx-Supplementary_Table_3-Table_3_Differentially_abundant_proteins_upon_IP-MS_of_Nuc-TerminaTOR_vs_H2A-mCherry

Paper: PMC13401988
